Paper: PMC10739565
Source: Rummagene, which extracts columns of genes from supplementary tables. Genes are given as human symbols even where the study used another organism, and not in the table's order.

Column: btad737.nxml--Gene
Caption: unrecorded genes (Supplementary Table S12) were found, and some studies have demonstrated their role (**Table 3**)  Novel potential driver genes and their literature in single cancer.aFOSL2NEDD9F13A132317629MAGI321102429A2M31462898ITGB2ANKHD1
Genes (7): A2M, ANKHD1, F13A1, FOSL2, ITGB2, MAGI3, NEDD9
